Paper: PMC5025555 (part 23 of 25)
Source: Rummagene, which extracts columns of genes from supplementary tables. Genes are given as human symbols even where the study used another organism, and not in the table's order.

Column: 12864_2016_3077_MOESM2_ESM.xlsx-Sheet_S5-Unnamed_143
Genes (492): ABT1, ADD1, ADNP, AFF4, AHR, AHRR, AIM2, AIP, AKNA, ALX3, ARHGEF2, ARID5A, ARID5B, ARRB2, ARX, ATF1, ATF3, ATF4, ATF7IP, BACH1, BACH2, BARX1, BATF, BATF3, BAZ1B, BAZ2A, BBX, BCL11B, BCL3, BCL6, BCLAF1, BCOR, BHLHE40, BMAL2, BPTF, BRD3, BRD7, BTF3L4, BTG2, CAMK1D, CAMTA2, CARD11, CARD8, CASZ1, CBFB, CBL, CCNA1, CCND2, CCND3, CDH1, CDK9, CDYL, CEBPB, CEBPD, CERS2, CERS4, CERS5, CFLAR, CHD4, CNOT7, COMMD7, CREB1, CREB3, CREB5, CREBBP, CREBL2, CREG1, CREM, CRTC2, CRTC3, CSRNP1, CTCF, CTDP1, CTNNB1, CTNNBIP1, CUX1, CYLD, DBP, DDX3X, DEAF1, DIDO1, DLX2, DLX4, DMRTA2, DPF1, DYNC2I1, DYRK2, E2F1, E2F3, E2F5, EBF3, EEF1A1, EGLN1, ELF2, ELF4, ELK3, ELOB, EMX1, EN2, ENC1, ENO1, EOMES, EP300, EPAS1, ESRRA, ETHE1, ETS1, ETS2, ETV2, ETV3, ETV6, EVX2, EZH2, FBXW7, FLNA, FOS, FOSB, FOSL2, FOXB1, FOXC1, FOXD1, FOXD2, FOXD3, FOXJ1, FOXJ2, FOXK2, FOXN2, FOXN3, FOXO1, FOXO3, FOXP1, FOXP4, FOXQ1, GABPB1, GATA2, GATA3, GATAD2A, GBX2, GCFC2, GFI1, GPBP1, GTF2B, GTF2E2, GTF2H5, HAND1, HCFC1, HDAC7, HES1, HES4, HES7, HEY1, HEY2, HIC1, HIF1A, HIF1AN, HIPK1, HIVEP1, HIVEP2, HLF, HMGA1, HMGA2, HMOX1, HMX3, HNRNPD, HNRNPK, HOXB2, HOXB7, HOXC12, HRAS, HSF4, HTT, ID2, IFI16, IKBKB, IKZF1, IRAK1, IRAK2, IRF1, IRF2, IRF4, IRF7, IRF9, IRX3, IRX5, ISL2, ITCH, JAZF1, JUN, JUNB, JUND, KAT2B, KAT6A, KAT6B, KCTD15, KDM5B, KLF10, KLF11, KLF12, KLF13, KLF14, KLF16, KLF2, KLF3, KLF4, KLF6, KLF7, KLF9, KRAS, LBX1, LCOR, LDB1, LEF1, LHX1, LHX2, LHX4, LHX9, LMO4, LMX1B, LZTS1, MAF, MAFA, MAFF, MAFK, MALT1, MAMSTR, MAP3K10, MAP3K7, MAPK11, MAPK3, MAPK9, MAPKAPK3, MAX, MAZ, MBTPS1, MDFIC, MED14, MEF2D, MEOX1, METTL21A, MKX, MNT, MNX1, MRPL36, MSL3, MSX1, MTA1, MTDH, MTPN, MXI1, MYB, MYC, MYNN, NCOA1, NCOA6, NF1, NFAT5, NFATC1, NFATC2, NFATC3, NFE2L3, NFIA, NFIC, NFIL3, NFKB1, NFKB2, NFKBIA, NFKBID, NFKBIE, NFKBIZ, NFX1, NFYA, NFYB, NKX2-2, NKX2-3, NLK, NLRP3, NOTCH1, NPAT, NR1D2, NR1H2, NR1I2, NR2C2, NR2F1, NR2F6, NR3C1, NR3C2, NR4A1, NR4A2, NR4A3, NR6A1, NRF1, NTRK1, OCA2, OLIG2, OLIG3, ONECUT1, ORAI1, OTX1, PARD6A, PASD1, PAX2, PBX3, PBX4, PELI1, PHC2, PHF20, PHF5A, PIM1, PKNOX1, PMF1, PML, POGZ, POLR2B, POU3F1, POU3F2, POU5F1B, PPARA, PPARGC1B, PRCC, PRDM1, PRDM14, PRKCA, PRKCD, PRKCE, PRKCQ, PRKD2, PRKDC, PRMT2, PRNP, PRRX2, PSMA6, PTCH1, PTGIS, PURA, RARA, RARG, RB1, RBFOX2, RBL2, RBPJ, RCAN1, RCOR1, REL, RELA, REST, RFX1, RFX3, RGCC, RIPK1, RIPK4, RNF19A, RNF31, RPS6KA1, RPS6KA5, RPTOR, RREB1, RUNX3, RXRA, SATB1, SCARF1, SCGB3A1, SCMH1, SCML1, SCRT1, SGK1, SHH, SIGIRR, SIK1, SIN3A, SIX1, SIX3, SIX4, SIX5, SKI, SKOR1, SLC2A4RG, SMAD1, SMAD2, SMAD3, SMAD6, SMAD7, SNAI1, SNAI3, SND1, SOX12, SOX21, SOX4, SP1, SP110, SP3, SPEN, SPHK1, SPOPL, SRCAP, SREBF2, SRF, SRI, STAT1, STAT3, STAT4, STAT5A, STAT5B, STK4, SUB1, SUPT3H, TAB2, TACC3, TAF10, TAF4, TBL1X, TBX19, TBX2, TBX20, TCF25, TCF3, TCF7, TFAP2E, TFAP4, TFEB, TFEC, TGFB1, TGFBR3, TGIF1, THBS1, TLE4, TLX2, TNFAIP3, TNFRSF10A, TNFSF11, TNFSF18, TONSL, TP63, TRAF1, TRAF2, TRAF3, TRERF1, TRIB1, TRIB2, TRIM25, TRIM26, TRIM31, TRIM62, TRIM8, TSC22D2, TSC22D4, TSHZ1, TSHZ2, TUT4, TXK, TXN, UBC, UBR5, UBTF, USF1, USF2, VAV1, VEGFA, VHL, VSX2, WNT1, WT1, WWP2, XBP1, XPO1, YEATS4, YWHAZ, YY1, ZBTB1, ZBTB17, ZC3H12A, ZEB1, ZEB2, ZFP36L1, ZFP36L2, ZHX2, ZIC2, ZIC5, ZMYM2, ZMYND8, ZNF217, ZNF267, ZNF274, ZNF311, ZNF367, ZNF438, ZNF518B, ZNF623, ZNF639, ZNF668, ZNF696, ZSCAN10, ZSCAN2

Column: 12864_2016_3077_MOESM2_ESM.xlsx-Sheet_S5-Unnamed_144
Genes (360): ABT1, ADNP, AHR, AIP, AKNA, ARHGAP35, ARID3A, ARID3B, ARID5A, ARID5B, ARRB1, ARRB2, ATF1, ATF3, BACH1, BACH2, BATF3, BAZ1B, BAZ2A, BBX, BCL11B, BCL6, BCLAF1, BCOR, BHLHE40, BLZF1, BPTF, BRD3, BTG2, CARD11, CARD8, CASZ1, CBFA2T3, CBL, CC2D1B, CCND2, CCND3, CDK9, CEBPB, CEBPZ, CERS2, CERS5, CFLAR, CHD4, CNOT7, CREB1, CREB3, CREBBP, CREBL2, CREM, CRTC3, CSRNP1, CTBP1, CTCF, CTDP1, CUX1, CYLD, DBP, DDX3X, DIDO1, DPF1, DYRK2, E2F1, E2F3, E2F5, EEF1A1, EGLN1, ELF2, ELK3, ENO1, EOMES, EP300, ETS1, ETV6, EZH2, FLNA, FOS, FOSB, FOSL2, FOXJ2, FOXK1, FOXK2, FOXN3, FOXO1, FOXO3, FOXP1, GABPB1, GATA3, GATAD2A, GFI1, GLI4, GPBP1, GTF2A1, GTF2B, GTF2F2, HCFC1, HDAC11, HDAC7, HES4, HIC1, HIF1A, HIF1AN, HIPK1, HIVEP2, HIVEP3, HMBOX1, HMOX1, HNRNPD, HNRNPK, HOXB7, HRAS, HTT, ICAM1, ID2, ID3, IFI16, IKBKB, IKZF1, IL10, IL5, IRF1, IRF2, IRF4, IRF7, IRX5, ISL2, ITCH, IVNS1ABP, JUN, JUNB, JUND, KAT2B, KAT5, KAT6A, KAT6B, KAT7, KLF10, KLF11, KLF13, KLF16, KLF2, KLF3, KLF4, KLF6, KLF7, KLF9, LCOR, LDB1, LEF1, LITAF, LMO4, LMX1B, MAF, MAFF, MAFG, MALT1, MAMSTR, MAP3K10, MAP3K7, MAPK3, MAPK9, MAZ, MBTPS1, MDFIC, MED14, MEF2D, METTL21A, MLLT10, MLX, MNT, MRPL36, MTDH, MTPN, MXI1, MYB, MYBL2, MYC, MYNN, MZF1, NCOA6, NFATC1, NFATC3, NFE2L3, NFIA, NFIL3, NFKB1, NFKB2, NFKBIA, NFKBID, NFKBIE, NFKBIZ, NFX1, NFYA, NLRC5, NPAT, NR1D2, NR1H2, NR3C1, NR4A1, NR4A2, NR4A3, NR6A1, NTRK1, ORAI1, PATZ1, PBX4, PER1, PHC2, PHF20, PIM1, PKNOX1, PMF1, POLR2B, POLR2D, POU3F1, POU3F2, POU5F1B, PPARA, PRDM1, PRDM14, PRDM5, PRKCA, PRKCD, PRKCE, PRKCQ, PRKD2, PRMT2, PSMA6, PSMA7, PTCH1, PURA, RARA, RB1, RBL2, RBPJ, RCOR1, RCOR2, RELB, RFX1, RFX3, RGCC, RIPK1, RPS6KA1, RPS6KA5, RPTOR, RREB1, RUNX3, SATB1, SCML1, SF1, SIN3A, SIRT1, SIX1, SIX5, SKOR1, SLC2A4RG, SMAD2, SMAD3, SMAD4, SMAD7, SNAPC2, SNAPC4, SND1, SOX12, SP100, SP110, SP2, SP3, SP4, SPEN, SPOP, SRCAP, SREBF1, SREBF2, SRF, SRI, STAT1, STAT4, STAT5B, STK4, SUB1, SUPT3H, TAB2, TAF10, TAF1C, TAF2, TAF4, TAF6L, TCF20, TCF25, TFAP4, TFEB, TGFB1, TGFBR3, TGIF1, TGIF2, THBS1, TLE4, TNFAIP3, TNFRSF10A, TP63, TRADD, TRAF1, TRAF2, TRAF3, TRERF1, TRIB1, TRIB2, TRIM14, TRIM25, TRIM26, TRIM37, TRIM62, TRIM8, TSC22D1, TSC22D4, TSHZ1, TSHZ2, TUT4, TXK, UBC, UBE2V1, UBR5, UBTF, USF1, USF2, VAV1, VDR, XBP1, YEATS4, YWHAZ, YY1, ZBTB1, ZBTB17, ZBTB35, ZC3H12A, ZEB1, ZFP36L1, ZFP36L2, ZGPAT, ZKSCAN5, ZMYM2, ZMYND8, ZNF140, ZNF217, ZNF24, ZNF267, ZNF274, ZNF438, ZNF500, ZNF518B, ZNF623, ZNF639, ZNF665, ZNF668, ZNF696, ZNF789, ZNF836, ZSCAN23, ZXDC

Column: 12864_2016_3077_MOESM2_ESM.xlsx-Sheet_S5-Unnamed_145
Genes (431): ABT1, ADAM8, ADNP, ADNP2, AFF4, AHR, AHRR, AIP, AKNA, APBB1, APEX1, ARHGAP35, ARHGEF2, ARID5A, ARID5B, ARRB2, ASH1L, ATF1, ATF2, ATF4, ATF6, ATF7IP, ATG7, BACH1, BACH2, BATF3, BAZ1B, BAZ2A, BCL11B, BCL3, BCL6, BCLAF1, BCOR, BHLHE40, BIRC2, BRD3, BRMS1, BTG2, CAMK1D, CARD11, CASZ1, CBFB, CCND2, CCND3, CD19, CDCA4, CDCA7, CDK5, CDK9, CDYL, CEBPB, CERS2, CERS4, CERS5, CFLAR, CHD4, CIITA, CITED2, CMIP, CNOT7, CREB1, CREB3, CREB3L2, CREB3L4, CREBBP, CREBL2, CREBRF, CREM, CRTC3, CSRNP1, CTBP1, CTDP1, CUX2, CYLD, DAP, DAXX, DBP, DDX3X, DEAF1, DLX2, DMTF1, DRAP1, E2F2, E2F3, E2F8, EEF1A1, EGR1, EGR3, ELF2, ELF4, ELK3, ELK4, ENO1, EOMES, EP300, EPAS1, ESR1, ESRRA, ETS1, ETS2, ETV3, ETV6, ETV7, EYA2, EZH2, FBXW7, FIZ1, FLNA, FOS, FOSB, FOSL2, FOXJ2, FOXK2, FOXN3, FOXO1, FOXO3, FOXP1, GABPB1, GATA3, GATAD2B, GFI1, GLIS2, GPBP1, GRHL2, GSK3B, GTF2B, GTF2H1, GTF2I, GTF3A, HBP1, HCFC1, HDAC7, HES1, HIC1, HIPK2, HIVEP1, HIVEP2, HIVEP3, HMBOX1, HMGA1, HMGB1, HMGB2, HMOX1, HNRNPD, HOPX, HOXB1, HOXB7, HTT, ID2, IFI16, IKBKB, IKZF1, IL5, IRAK2, IRF1, IRF2, IRF4, IRF7, IRF9, ISL2, IVNS1ABP, JAK2, JUN, JUNB, JUND, KAT2B, KAT5, KAT6A, KAT6B, KDM3A, KLF10, KLF12, KLF13, KLF14, KLF16, KLF2, KLF3, KLF6, KLF7, KLF9, KRAS, LCOR, LDB1, LEF1, LMO4, LZTS1, MAF, MAFF, MAFG, MAFK, MAMSTR, MAP3K7, MAPK7, MAPK9, MAPKAPK3, MAX, MAZ, MDFIC, MDM2, MECP2, MEF2A, MEF2D, MEOX1, METTL21A, MGA, MKKS, MLLT10, MLX, MNT, MORF4L2, MRPL36, MRTFA, MTDH, MXI1, MYB, MYC, MYNN, MZF1, NAA15, NCOA1, NFATC1, NFATC2, NFATC3, NFE2L3, NFIL3, NFKB1, NFKB2, NFKBIA, NFKBID, NFKBIE, NFKBIZ, NFX1, NKX2-6, NLRC5, NPAT, NR1H2, NR2C1, NR2C2, NR3C1, NR4A1, NR4A2, NR4A3, NR6A1, OCA2, ORAI1, PARD6A, PARP1, PATZ1, PAX3, PBX4, PCNA, PELI1, PER1, PHF20, PHTF1, PHTF2, PIM1, PKNOX1, PLAG1, PLAGL1, PMF1, POU3F1, POU5F2, PPARGC1B, PPP1R13L, PRDM1, PRDM14, PRDX3, PRKCA, PRKCB, PRKCQ, PRKD2, PRMT2, PRNP, PSIP1, PTEN, PTGIS, PTTG1, RARA, RASSF1, RB1, RBCK1, RBL1, RBL2, RBPJ, RCAN1, REL, RELB, RERE, REST, REXO4, RFX1, RFX3, RGCC, RIPK1, RNF19A, RNF4, RPS6KA5, RPTOR, RUNX2, RUNX3, RXRA, SATB1, SCAND1, SCAP, SIGIRR, SIM1, SIN3A, SIRT1, SIX5, SKI, SKOR1, SLC2A4RG, SMAD2, SMAD3, SMAD4, SMAD7, SNAI3, SOX12, SP100, SP140, SP2, SP3, SP4, SPEN, SRCAP, SREBF1, SREBF2, SRI, STAT3, STAT4, STAT5A, STAT5B, STK4, SUB1, SUPT3H, TAB2, TACC3, TAF10, TAF12, TAF4, TAF6L, TARDBP, TBK1, TBL1X, TBX2, TCERG1, TCF20, TCF25, TEF, TFAP4, TFEB, TGFBR3, TGIF1, TLE4, TNF, TNFAIP3, TNFRSF11A, TNFRSF4, TNFSF11, TONSL, TP63, TRAF1, TRAF2, TRAF3, TRERF1, TRIB1, TRIB2, TRIM13, TRIM25, TRIM27, TRIM38, TRIM8, TRRAP, TSC22D2, TSHZ1, TSHZ2, TUT4, TXN, UBC, UBE2I, UBE2V1, UBR5, UBTF, UFL1, URI1, USF2, VAV1, VDR, VEGFA, WNT1, WWOX, WWP2, XBP1, XRCC5, YEATS4, YWHAZ, YY1, ZBTB1, ZBTB35, ZBTB4, ZC3H12A, ZEB1, ZFAT, ZFP36L1, ZFP36L2, ZFP90, ZFPM1, ZHX2, ZKSCAN2, ZKSCAN3, ZKSCAN5, ZMYM2, ZMYND8, ZNF146, ZNF217, ZNF267, ZNF274, ZNF292, ZNF302, ZNF311, ZNF367, ZNF384, ZNF398, ZNF438, ZNF518B, ZNF630, ZNF639, ZNF665, ZNF668, ZSCAN2

Column: 12864_2016_3077_MOESM2_ESM.xlsx-Sheet_S5-Unnamed_146
Genes (525): ABT1, ADAM8, ADNP, ADNP2, AFF4, AHR, AHRR, AIP, AKNA, AKT1, APBB1, APEX1, ARHGAP35, ARHGEF2, ARID3B, ARID5A, ARID5B, ARRB2, ASPSCR1, ATF1, ATF2, ATF4, ATF6, ATF7IP, BACH1, BACH2, BATF, BATF3, BAZ2A, BCL10, BCL11B, BCL3, BCL6, BCLAF1, BCOR, BHLHA9, BHLHE40, BIRC2, BMAL1, BPTF, BRD3, BTAF1, BTG2, CARD11, CARD8, CASZ1, CBFB, CCND2, CCND3, CD19, CDCA4, CDCA7, CDK5, CDK9, CDKN2A, CDYL, CEBPB, CERS2, CERS5, CERS6, CFLAR, CHD4, CIITA, CITED2, CMIP, CNOT7, COMMD6, CREB1, CREB3L4, CREBBP, CREBL2, CREBRF, CREM, CRTC3, CRY1, CRY2, CSRNP1, CTBP1, CTCF, CTDP1, CUX2, CYLD, DBP, DDX3X, DEAF1, DEDD2, DHX9, DIDO1, DLX2, DMTF1, DYRK2, E2F1, E2F2, E2F3, E2F5, EDEM2, EEF1A1, EGR1, EGR3, ELF2, ELF4, ELK3, ELK4, ENO1, ENPP2, ENY2, EOMES, EP300, EPAS1, ERCC4, ERG, ESR2, ESRRA, ETS1, ETS2, ETV1, ETV2, ETV3, ETV6, EZH2, FBXW7, FIZ1, FLI1, FLNA, FOS, FOSB, FOSL1, FOSL2, FOXB1, FOXC1, FOXD3, FOXJ2, FOXK1, FOXK2, FOXL1, FOXN2, FOXN3, FOXO1, FOXO3, FOXP1, GABPB1, GATA3, GATAD1, GFI1, GLIS2, GPBP1, GPBP1L1, GSK3B, GTF2A1, GTF2B, GTF2E1, GTF2H1, GTF2H5, GTF3A, GTF3C1, GTF3C6, HCFC1, HCLS1, HDAC1, HDAC7, HES1, HES4, HEY1, HIC1, HIPK1, HIPK2, HIVEP1, HIVEP2, HMGA1, HMGB1, HMOX1, HNRNPD, HOXB1, HOXB7, HTT, ICAM1, ID2, IFI16, IKBKB, IKZF1, IL10, IL5, IRAK2, IRAK3, IRF1, IRF2, IRF4, IRF7, IRF9, IRX3, IRX5, ISL2, ITCH, IVNS1ABP, IWS1, JAK2, JMY, JUN, JUNB, JUND, KAT2B, KAT5, KAT6A, KAT6B, KDM3A, KDM5B, KLF10, KLF11, KLF12, KLF13, KLF14, KLF16, KLF2, KLF3, KLF4, KLF6, KLF7, KLF9, LCOR, LDB1, LEF1, LITAF, LMO4, LRP8, LZTS1, MACROH2A1, MAF, MAFF, MAFG, MALT1, MAMSTR, MAP3K10, MAP3K7, MAPK11, MAPK9, MAPKAPK3, MAX, MAZ, MBTPS1, MDFIC, MDM2, MECP2, MEF2D, MEOX1, METTL21A, MIS18BP1, MNT, MRPL36, MSC, MSL3, MSRB2, MSX1, MTDH, MTPN, MXI1, MYB, MYC, MYNN, NBN, NCOA6, NFAT5, NFATC1, NFATC2, NFATC3, NFE2L3, NFIA, NFIC, NFIL3, NFKB1, NFKB2, NFKBIA, NFKBID, NFKBIE, NFKBIZ, NFX1, NFYA, NKRF, NKX2-6, NLRC5, NOCT, NOD1, NOD2, NPAT, NR1H2, NR2C1, NR3C1, NR3C2, NR4A2, NR4A3, NR6A1, NRF1, NTRK1, OLIG2, ORAI1, OSR1, OTULIN, PARP1, PATZ1, PAX3, PBX3, PBX4, PER1, PHC2, PHF1, PHF20, PHTF2, PIM1, PKNOX1, PLAG1, PMF1, POGZ, POU2F2, POU3F1, POU3F2, PPARA, PPARD, PPARGC1A, PPP1R13L, PRDM1, PRDM14, PRDM2, PRDX3, PRKCA, PRKCB, PRKCD, PRKCQ, PRKD2, PRMT2, PRNP, PTEN, PTGIS, PTTG1, PTTG1IP, PURA, RAD23B, RARA, RARG, RASSF1, RB1, RBBP8, RBCK1, RBL1, RBL2, RBPJ, RCAN1, REL, RELA, RELB, RERE, REST, RFX1, RFX3, RFX5, RFXANK, RGCC, RIOX2, RIPK1, RIPK2, RNF19A, RNF4, RPS27A, RPS6KA5, RPTOR, RREB1, RUNX3, RXRA, SATB1, SIM1, SIN3A, SIX1, SIX5, SKI, SKOR1, SLC2A4RG, SMAD2, SMAD3, SMAD6, SMAD7, SMARCA4, SNAI3, SNAPC2, SND1, SOX12, SOX4, SOX9, SP1, SP100, SP140, SP3, SP4, SPEN, SRCAP, SREBF1, SREBF2, SRF, SRI, STAT3, STAT4, STAT5A, STAT5B, STK4, SUB1, SUPT3H, TAB2, TAB3, TACC1, TACC3, TAF12, TAF1D, TAF4, TAF6L, TARDBP, TBK1, TBL1X, TBX19, TBX2, TBX20, TCF20, TCF24, TCF25, TCF3, TCF7, TEF, TFAP4, TFB1M, TFCP2, TFDP1, TFEB, TGFBR3, TGIF1, TLE4, TNF, TNFAIP3, TNFRSF10A, TNFRSF11A, TNFRSF4, TNFSF11, TNIP2, TP63, TRAF1, TRAF2, TRAF3, TRAF5, TRERF1, TRIB1, TRIB2, TRIM14, TRIM22, TRIM25, TRIM26, TRIM27, TRIM38, TRIM62, TRIM8, TRRAP, TSC22D2, TSC22D3, TSC22D4, TSHZ1, TSHZ2, TULP4, TXN, UBB, UBC, UBE2I, UBE2V1, UBR5, UBTF, UFL1, URI1, USF1, USF2, VAV1, VDR, VEGFA, VEZF1, WT1, WWP2, XBP1, XPO1, XRCC5, YBX1, YEATS4, YWHAZ, YY1, ZBTB1, ZBTB20, ZBTB35, ZBTB38, ZBTB4, ZC3H12A, ZEB2, ZFP36L1, ZFP36L2, ZFP90, ZFPM1, ZGPAT, ZHX2, ZIC2, ZKSCAN5, ZMYM2, ZMYND8, ZNF217, ZNF263, ZNF274, ZNF280C, ZNF292, ZNF302, ZNF367, ZNF384, ZNF398, ZNF438, ZNF445, ZNF449, ZNF496, ZNF518B, ZNF576, ZNF623, ZNF630, ZNF639, ZNF655, ZNF665, ZNF668, ZNF789, ZXDC

Column: 12864_2016_3077_MOESM2_ESM.xlsx-Sheet_S5-Unnamed_147
Genes (543): ADAM8, ADNP2, AFF4, AHR, AHRR, AIP, AKNA, APBB1, APEX1, ARHGAP35, ARHGEF2, ARID5A, ARID5B, ARRB2, ASPSCR1, ATF1, ATF3, ATF4, ATF7IP, BACH1, BACH2, BARX1, BATF, BAZ1B, BAZ2A, BCL11B, BCL3, BCL6, BCLAF1, BCOR, BHLHE40, BMAL1, BMPR1A, BPTF, BRD3, BRF1, BTAF1, BTG2, CAMK1D, CAMTA2, CARD11, CARD8, CASK, CASZ1, CBFB, CCND2, CCND3, CD19, CDCA4, CDCA7, CDCA7L, CDK1, CDK5, CDK9, CDYL, CEBPB, CEBPD, CERS4, CERS5, CFLAR, CHD4, CIITA, CNOT7, CREB1, CREB3, CREB3L1, CREB3L2, CREBBP, CREBRF, CREM, CRTC1, CRTC2, CRTC3, CRY1, CSRNP1, CTBP1, CTCF, CTDP1, CUX2, CYLD, DAP, DAXX, DBP, DDX3X, DEAF1, DHX9, DIDO1, DLX2, DMTF1, DR1, DRAP1, DYNC2I1, DYRK2, E2F1, E2F2, E2F3, E2F8, EBF1, EEF1A1, EGR1, EGR3, ELF2, ELK3, ELK4, ENO1, EOMES, EP300, EPAS1, ESR2, ESRRA, ETS1, ETV2, ETV6, ETV7, EYA2, EZH2, FBXW7, FIZ1, FLNA, FOS, FOSB, FOSL1, FOSL2, FOXB1, FOXC1, FOXD3, FOXJ1, FOXJ2, FOXK1, FOXK2, FOXL1, FOXN3, FOXO1, FOXO3, FOXP1, FOXP3, GABPB1, GAS7, GATA3, GATAD2A, GATAD2B, GFI1, GLIS2, GPBP1, GSK3B, GTF2A1, GTF2A1L, GTF2B, GTF2H1, GTF2H5, GTF2I, GTF3A, GTF3C6, HCFC1, HCLS1, HDAC5, HDAC7, HES1, HES4, HEY1, HIC1, HIF1A, HIVEP2, HMGA1, HMGB1, HMGB2, HMOX1, HNRNPD, HNRNPK, HOXA11, HOXB1, HOXB2, HOXB4, HOXB7, HRAS, HSF1, HTATSF1, HTT, ICAM1, ID2, ID3, IFI16, IKBKB, IKZF1, IKZF4, IL5, IL6, IRAK2, IRF1, IRF2, IRF4, IRF7, IRF9, ISL2, IVNS1ABP, JAZF1, JMY, JUN, JUNB, JUND, KAT2B, KAT5, KAT6A, KAT6B, KDM3A, KDM5A, KDM5B, KLF10, KLF11, KLF12, KLF13, KLF14, KLF16, KLF2, KLF3, KLF6, KLF7, KLF9, KRAS, LCOR, LDB1, LEF1, LHX9, LITAF, LMO4, LZTR1, LZTS1, MACROH2A1, MAF, MAFF, MAFG, MAFK, MALT1, MAMSTR, MAP3K7, MAPK11, MAPK3, MAPK8, MAPK9, MAPKAPK3, MAX, MAZ, MDFIC, MED13, MEF2D, MEOX1, METTL21A, MGA, MLLT10, MLX, MNT, MORF4L2, MRPL36, MTDH, MTPN, MXI1, MYB, MYC, MYCN, MYNN, NAA15, NAB1, NAB2, NBN, NCOA6, NFAT5, NFATC1, NFATC2, NFATC3, NFE2L3, NFIL3, NFKB1, NFKB2, NFKBIA, NFKBID, NFKBIE, NFKBIZ, NFX1, NFYA, NFYC, NKRF, NKX2-2, NKX2-6, NLRC5, NOCT, NOD1, NOD2, NPAT, NPM1, NR1D1, NR1H2, NR2C1, NR3C1, NR3C2, NR4A2, NR4A3, NR6A1, NRF1, NTRK1, OLIG3, ORAI1, OSR1, OTULIN, PA2G4, PARD6A, PARP1, PATZ1, PAX3, PAX6, PBX3, PBX4, PCNA, PELI1, PER1, PER2, PHC2, PHF1, PHF20, PHTF1, PHTF2, PIM1, PKNOX1, PLAGL2, PMF1, POGZ, POLR2D, POLR2H, POU2F2, POU3F1, POU5F1B, PPARA, PPARGC1B, PPP1R13L, PRCC, PRDM1, PRDM14, PRDM2, PRDX3, PRKCA, PRKCB, PRKCD, PRKCQ, PRKD2, PRMT2, PRNP, PSMA6, PTCH1, PTGIS, PTTG1, PTTG1IP, PURA, PURB, RAD23B, RARA, RARG, RB1, RB1CC1, RBCK1, RBL1, RBL2, RBPJ, RCAN1, RCOR1, REL, RELB, RERE, REST, REXO4, RFX1, RFX3, RFXANK, RGCC, RIPK1, RNF10, RNF19A, RNF4, RPS27A, RPS6KA1, RPS6KA5, RPTOR, RREB1, RUNX3, SATB1, SCMH1, SDCBP, SETD6, SF1, SGK1, SIGIRR, SIK1, SIN3A, SIRT6, SIX5, SKI, SKOR1, SLC2A4RG, SMAD2, SMAD3, SMAD4, SMAD6, SMAD7, SNAI3, SNAPC2, SOST, SOX12, SOX4, SP1, SP100, SP110, SP2, SP3, SP4, SPEN, SRCAP, SREBF1, STAT1, STAT3, STAT4, STAT5A, STAT5B, STK4, SUB1, SUPT3H, TAB2, TACC1, TACC3, TADA2A, TAF1B, TAF4, TAF6L, TAF9B, TARDBP, TBK1, TBL1X, TBX21, TCEAL1, TCF12, TCF20, TCF25, TCF3, TCF7, TCF7L2, TEF, TERF2IP, TFAP4, TFB1M, TFEB, TGFB1, TGIF1, TICAM1, TLE4, TLR9, TNF, TNFAIP3, TNFRSF10A, TNFRSF11A, TNFRSF4, TONSL, TRAF1, TRAF2, TRAF3, TRAF5, TRERF1, TRIB1, TRIB2, TRIM14, TRIM22, TRIM25, TRIM26, TRIM27, TRIM32, TRIM38, TRIM62, TRIM8, TRPS1, TSC22D2, TSC22D3, TSC22D4, TSHZ1, TSHZ3, TULP4, TUT4, TXK, TXN, UBC, UBE2I, UBE2N, UBE2V1, UBR5, UBTF, UBXN7, USF1, USF2, VAV1, VDR, VEGFA, VEZF1, XRCC5, YBX1, YEATS4, YWHAZ, YY1, ZBTB1, ZBTB35, ZC3H12A, ZFP36L1, ZFP36L2, ZFP90, ZFPM1, ZGPAT, ZHX1, ZHX2, ZHX3, ZKSCAN2, ZKSCAN3, ZKSCAN4, ZKSCAN5, ZMYM2, ZMYND8, ZNF146, ZNF217, ZNF223, ZNF274, ZNF280D, ZNF292, ZNF302, ZNF311, ZNF33B, ZNF384, ZNF398, ZNF41, ZNF438, ZNF518B, ZNF630, ZNF639, ZNF668, ZNF750, ZNF789, ZNF790, ZRANB2, ZSCAN2, ZSCAN30, ZXDC

Column: 12864_2016_3077_MOESM2_ESM.xlsx-Sheet_S5-Unnamed_148
Genes (687): AATF, ADAM8, ADD1, ADNP, AFF4, AHR, AHRR, AKNA, APBB1, APEX1, ARHGEF2, ARID3A, ARID3B, ARID5A, ARID5B, ARRB1, ARRB2, ARX, ASCL1, ASH1L, ASPSCR1, ATF1, ATF3, ATF4, ATF7IP, ATG7, ATOH8, BACH1, BACH2, BARHL2, BATF, BATF3, BAZ1B, BAZ2A, BBX, BCL10, BCL11B, BCL3, BCL6, BCLAF1, BCOR, BHLHA9, BHLHE40, BIRC2, BLZF1, BMAL1, BMAL2, BMPR1A, BPTF, BTAF1, BTF3, BTF3L4, BTG2, CAMK1D, CARD11, CARD8, CASK, CASZ1, CBFB, CBL, CCND2, CCND3, CCNH, CD19, CDC5L, CDCA4, CDCA7, CDCA7L, CDH1, CDK5, CDK7, CDK9, CDYL, CEBPB, CEBPG, CERS2, CERS4, CERS5, CERS6, CFLAR, CHD4, CIITA, CITED2, CITED4, CLOCK, CMIP, CNOT7, COMMD7, CREB1, CREB3, CREB3L1, CREB3L2, CREB5, CREBBP, CREBRF, CREM, CRTC1, CRTC2, CRTC3, CRY2, CSRNP1, CTBP1, CTCF, CTDP1, CTNNB1, CTNNBIP1, CYLD, DAP, DBP, DDX3X, DEAF1, DGKQ, DHX9, DIDO1, DLX1, DLX2, DMTF1, DOT1L, DRAP1, DYRK2, E2F1, E2F2, E2F3, E2F8, EBF1, EBF3, ECSIT, EDEM2, EEF1A1, EGLN1, EGR1, EGR3, EGR4, EIF2AK2, ELF2, ELF4, ELK3, ELK4, EMX1, EMX2, EN1, ENO1, ENY2, EOMES, EP300, EPAS1, ERC1, ESR2, ESRRA, ETS1, ETS2, ETV2, ETV3, ETV6, EVX2, EYA2, EZH2, FBXW7, FLNA, FOS, FOSB, FOSL2, FOXB1, FOXC1, FOXD1, FOXD2, FOXD3, FOXE1, FOXJ1, FOXJ2, FOXK2, FOXN2, FOXN3, FOXO1, FOXO3, FOXO6, FOXP1, FOXP3, FOXP4, FUBP1, FZD4, GABPB1, GABPB2, GATA2, GATA3, GATAD2A, GCM1, GFI1, GLI1, GLIS2, GPBP1, GPBP1L1, GSC, GSK3B, GSX1, GTF2A1, GTF2B, GTF2H1, GTF2H5, GTF2I, GTF3A, GTF3C1, GTF3C6, HAND2, HAX1, HBP1, HCFC1, HDAC7, HES1, HES4, HES6, HES7, HEY1, HEY2, HHEX, HIC1, HIF1A, HIF1AN, HIVEP1, HIVEP2, HIVEP3, HMG20A, HMGA1, HMGB1, HMGB2, HMOX1, HMX2, HNF1B, HNRNPD, HNRNPK, HOPX, HOXA11, HOXA3, HOXB1, HOXB2, HOXB4, HOXC4, HTT, ICAM1, ID1, ID2, ID3, IFI16, IKBKB, IKZF1, IKZF4, IL16, IL6, IRAK2, IRAK3, IRF1, IRF2, IRF4, IRF7, IRF9, IRX5, ISL2, ITCH, IVNS1ABP, IWS1, JAK2, JAZF1, JMY, JUN, JUNB, JUND, KAT2B, KAT5, KAT6A, KAT6B, KAT7, KAT8, KDM3A, KDM5B, KLF10, KLF11, KLF12, KLF13, KLF14, KLF16, KLF2, KLF3, KLF6, KLF7, KLF9, KRAS, LBX1, LBX2, LCOR, LDB1, LEF1, LHX2, LHX4, LHX9, LITAF, LMO4, LMX1B, LRP8, LZTS1, MACROH2A1, MAD2L2, MAF, MAFF, MAFG, MALT1, MAMSTR, MAP2K5, MAP3K10, MAPK1, MAPK3, MAPK8, MAPK9, MAPKAPK3, MAX, MAZ, MBTPS1, MDFIC, MDM2, MED24, MED7, MEF2A, MEF2B, MEF2C, MEF2D, MEIS3, MGA, MIS18BP1, MLLT10, MLX, MNT, MNX1, MORF4L2, MRPL36, MRTFA, MSL3, MSX1, MTDH, MTPN, MXI1, MYB, MYC, MYCN, MYNN, MZF1, NAA15, NCOA6, NEUROG2, NFAM1, NFAT5, NFATC1, NFATC2, NFATC3, NFE2L3, NFIA, NFIC, NFIL3, NFKB2, NFKBIA, NFKBID, NFKBIE, NFKBIZ, NFX1, NFYA, NFYC, NKX1-2, NKX2-2, NKX2-3, NKX2-4, NKX2-5, NLK, NLRC5, NOC2L, NOD1, NOTCH1, NPM1, NR1D1, NR1H2, NR2C1, NR2C2, NR2E1, NR2F2, NR3C1, NR3C2, NR4A1, NR4A2, NR4A3, NR6A1, NRF1, NTRK1, OLIG3, ORAI1, OSR1, OTP, OTULIN, OTX2, PA2G4, PAX3, PAX6, PAX8, PBX3, PBX4, PELI1, PER1, PFDN1, PHF1, PHF20, PHOX2B, PHTF1, PIM1, PITX2, PKD2, PKNOX1, PLAG1, PLAGL1, PLK3, PMF1, POGZ, POLR2D, POU2F1, POU2F2, POU3F2, POU3F3, POU4F1, POU5F1B, POU5F2, PPARA, PPARD, PPP1R13L, PRCC, PRDM1, PRDM14, PRDM2, PRKAA1, PRKCA, PRKCB, PRKCD, PRKCH, PRKCQ, PRKD2, PRKDC, PRMT2, PRNP, PSMA6, PSMA7, PTCH1, PTGIS, PTTG1, PTTG1IP, PURA, RAB23, RAD23B, RAF1, RARA, RARG, RASSF1, RB1, RB1CC1, RBBP8, RBCK1, RBL2, RBPJ, RCAN1, RCHY1, RCOR1, RCOR2, REL, RELB, RERE, REST, RFX1, RFX3, RFXAP, RGCC, RIPK1, RIPK2, RNF19A, RNF4, RORC, RPS27A, RPS3, RPS6KA1, RPS6KA4, RPS6KA5, RPTOR, RREB1, RUNX3, RXRA, SATB1, SCAND1, SCML1, SDCBP, SETD6, SF1, SGK1, SIGIRR, SIK1, SIM1, SIN3A, SIRT1, SIVA1, SIX3, SIX4, SIX5, SKI, SKOR1, SMAD2, SMAD3, SMAD4, SMAD6, SMAD7, SMARCA4, SMARCA5, SMARCB1, SNAI3, SNAPC2, SNAPC4, SND1, SOST, SOX12, SOX21, SOX4, SP1, SP100, SP110, SP2, SP3, SP4, SPEN, SPOP, SRCAP, SREBF1, SREBF2, SRF, STAT1, STAT3, STAT4, STAT5A, STAT5B, STK4, SUB1, SUPT3H, SUPT4H1, TAB2, TACC1, TACC3, TAF10, TAF12, TAF1B, TAF4, TAF6L, TAX1BP1, TBK1, TBL1X, TBP, TBR1, TBX21, TCEA1, TCF20, TCF24, TCF25, TCF3, TCF7, TEAD1, TEF, TERF2IP, TFAP2A, TFAP4, TFCP2, TFCP2L1, TFDP2, TFEB, TGFBR3, TGIF1, THAP11, THBS1, TLR9, TNF, TNFAIP3, TNFRSF10A, TNFRSF11A, TNFRSF4, TONSL, TRAF1, TRAF2, TRAF3, TRAF5, TRERF1, TRIB1, TRIB2, TRIM14, TRIM22, TRIM25, TRIM26, TRIM27, TRIM28, TRIM31, TRIM32, TRIM37, TRIM38, TRIM62, TRIM8, TSC22D2, TSC22D3, TSC22D4, TSHZ1, TULP4, TUT4, TXK, TXN, UBC, UBE2I, UBE2N, UBE2V1, UBTF, UNCX, USF1, USF2, VAV1, VDR, VEGFA, VEZF1, WNT1, XRCC5, YAF2, YBX1, YWHAZ, YY1, ZBED6, ZBTB1, ZBTB17, ZBTB35, ZBTB4, ZC3H12A, ZC3H8, ZEB1, ZFAT, ZFP36L1, ZFP36L2, ZFP37, ZFPM1, ZHX1, ZHX2, ZHX3, ZIC1, ZIC5, ZKSCAN4, ZKSCAN5, ZMYM2, ZMYND8, ZNF121, ZNF146, ZNF207, ZNF213, ZNF217, ZNF224, ZNF225, ZNF263, ZNF274, ZNF280C, ZNF292, ZNF302, ZNF317, ZNF320, ZNF33B, ZNF345, ZNF367, ZNF384, ZNF398, ZNF438, ZNF518B, ZNF606, ZNF639, ZNF665, ZNF668, ZNF696, ZNF750, ZNF75D, ZNF770, ZNF782, ZNF789, ZNF83, ZNF836, ZNF93, ZSCAN10, ZSCAN12, ZSCAN30, ZXDC

Column: 12864_2016_3077_MOESM2_ESM.xlsx-Sheet_S5-Unnamed_149
Genes (719): AATF, ABT1, ADAM8, ADD1, ADNP, ADNP2, AEBP1, AHRR, AKNA, ALK, ANKRD30B, ANKRD42, APBB2, APEX1, ARHGEF2, ARID3A, ARID3B, ARID5A, ARID5B, ARNT2, ARRB1, ARRB2, ASCL2, ASH1L, ASPSCR1, ATF1, ATF3, ATF4, ATF7IP, ATF7IP2, BACH1, BARHL1, BARHL2, BATF3, BAZ1B, BAZ2A, BBX, BCL10, BCL3, BCL6, BCLAF1, BCOR, BEX1, BHLHA9, BHLHE40, BHLHE41, BMAL1, BMP7, BMPR1A, BPTF, BRD3, BRF2, BTAF1, BTG2, BTRC, CACTIN, CAMK1D, CARD11, CASZ1, CAVIN1, CBFA2T2, CBFA2T3, CBX5, CC2D1B, CCND1, CCND2, CCND3, CD19, CD40, CDCA4, CDCA7L, CDH1, CDK5, CDK7, CDK9, CDYL, CEBPB, CEBPD, CERS2, CERS4, CERS5, CERS6, CFAP20, CFLAR, CHD4, CITED2, CLU, CMIP, CNOT7, COMMD7, CREB1, CREB3, CREB3L1, CREB3L4, CREB5, CREBBP, CREBRF, CREM, CRTC1, CRTC3, CRY2, CSNK2A1, CSRNP1, CTBP1, CTCF, CTDP1, CTNNB1, CTNNBIP1, CUX1, CYLD, DACT1, DAP, DBP, DDX3X, DEAF1, DLX2, DLX4, DMBX1, DMRTA1, DMRTA2, DPF1, DYNC2I1, DYRK2, E2F2, E2F3, E2F5, E2F8, EBF4, ECSIT, EEF1A1, EGR1, EGR3, EGR4, ELF2, ELF4, ELK3, ELK4, ELOA, ELOB, EMX1, EN2, ENO1, EP300, ERCC4, ESR2, ESRRA, ETHE1, ETS2, ETV2, ETV3, ETV4, ETV5, ETV6, FBXW7, FHL2, FLNA, FOS, FOSB, FOSL1, FOSL2, FOXA2, FOXB1, FOXC1, FOXD2, FOXE1, FOXF1, FOXF2, FOXJ1, FOXJ2, FOXJ3, FOXK1, FOXK2, FOXL1, FOXN2, FOXO1, FOXO3, FOXO6, FOXP1, FOXP2, FOXP4, FOXS1, FZD2, FZD4, GAS6, GAS7, GATA3, GATAD2A, GFI1B, GLI1, GLI2, GLI3, GLI4, GLIS2, GLIS3, GPBP1, GPBP1L1, GRHL2, GSK3B, GSX2, GTF2A1, GTF2A1L, GTF2H1, GTF2H5, GTF2I, GTF2IRD1, GTF3A, HCFC1, HDAC11, HDAC5, HDAC7, HDAC9, HES1, HES3, HES4, HES6, HEY1, HIC1, HIF1A, HIVEP1, HIVEP2, HIVEP3, HLTF, HMG20A, HMGA1, HMGA2, HMGB1, HMOX1, HNRNPD, HNRNPK, HOXA1, HOXA11, HOXA13, HOXA2, HOXA7, HOXB1, HOXB2, HOXB7, HOXB9, HOXC11, HOXC4, HOXC9, HOXD1, HR, HRAS, HSF1, HTT, ID1, ID2, ID3, IKBKB, IKZF1, IL1B, IRAK2, IRF1, IRF2, IRF7, IRF8, IRF9, IRX1, IRX2, IRX3, ISL2, IVNS1ABP, IWS1, JDP2, JMY, JUN, JUNB, JUND, JUP, KAT2A, KAT2B, KAT5, KAT6A, KAT6B, KAT7, KAT8, KCTD15, KDM3A, KDM5B, KIRREL1, KIT, KLF10, KLF12, KLF13, KLF15, KLF16, KLF2, KLF3, KLF4, KLF9, KRAS, L3MBTL1, LBX2, LCOR, LDB1, LEF1, LHX1, LHX2, LHX4, LIF, LITAF, LMO4, LMX1B, LRP6, LRP8, LZTR1, LZTS1, MAD2L2, MAF, MAFA, MAFF, MAFG, MAFK, MALT1, MAMSTR, MAP3K10, MAPK11, MAPK7, MAPK8, MAPK9, MAX, MAZ, MDFI, MDM2, MECOM, MED13, MED24, MEF2A, MEF2C, MEF2D, MEIS1, MEIS3, MEOX1, MESP1, METTL21A, MGA, MLX, MMP14, MNT, MRPL36, MRTFA, MSRB2, MSX1, MSX2, MTA1, MTA3, MTF2, MXI1, MYB, MYBL2, MYC, MYCN, MYD88, MZF1, NAB1, NAB2, NACC2, NCOA6, NDP, NEUROD1, NF1, NFAT5, NFATC1, NFATC2, NFATC3, NFATC4, NFE2L3, NFIA, NFIB, NFIC, NFIL3, NFIX, NFKB1, NFKB2, NFKBIA, NFKBID, NFKBIZ, NFX1, NFYA, NGF, NKX1-1, NKX2-6, NKX3-1, NKX3-2, NKX6-2, NKX6-3, NLK, NOCT, NOD2, NOTCH1, NPAS1, NPAS2, NR1D1, NR1D2, NR2C1, NR2C2, NR2F2, NR2F6, NR3C1, NR3C2, NR4A2, NR4A3, NR6A1, NTRK1, ONECUT2, ONECUT3, ORAI1, OSR1, OTULIN, OVOL1, OVOL2, PAX2, PAX5, PAX6, PAX7, PAX8, PBX3, PCBD1, PDLIM1, PEG3, PER1, PER2, PFDN4, PHB1, PHC2, PHF1, PHF20, PHF8, PHTF2, PIAS1, PIM1, PKNOX1, PLAG1, PMF1, POGZ, POLR1G, POLR2B, POLR2D, POU3F1, POU3F3, POU4F3, POU6F1, PPARA, PPARD, PPP1R13L, PRCC, PRDM1, PRDM2, PRDM5, PRKCA, PRKCB, PRKCD, PRKCE, PRKCH, PRKCZ, PRKD1, PRKD2, PRMT2, PRNP, PSIP1, PSMA7, PTCH1, PTGIS, PTTG1, PTTG1IP, PUF60, PURA, PUS1, RAB23, RARA, RARG, RBBP8, RBCK1, RBFOX2, RBL1, RBPJ, RCOR1, RCOR2, REL, RELA, RELB, RERE, REST, REXO4, RFX1, RFX3, RFX5, RFX8, RGCC, RIPK1, RIPK2, RNF10, RNF19A, RNF4, RORA, RPS6KA1, RPS6KA4, RPS6KA5, RREB1, RXRA, SALL1, SALL3, SALL4, SATB2, SCARF1, SCMH1, SCRT1, SCRT2, SETD6, SIAH1, SIGIRR, SIK1, SIN3A, SIX1, SIX3, SIX4, SIX5, SIX6, SKI, SKOR1, SLC2A4RG, SLC30A9, SMAD3, SMAD6, SMAD7, SMARCA4, SMARCA5, SMARCB1, SNAI1, SNAI2, SNAI3, SNAPC1, SOST, SOX1, SOX10, SOX11, SOX12, SOX13, SOX17, SOX2, SOX21, SOX30, SOX4, SOX8, SOX9, SP100, SP140, SP3, SP4, SP8, SPEN, SPHK1, SRCAP, SREBF1, SREBF2, SRF, SRI, STAT3, STAT4, STAT5A, STAT5B, STIL, SUB1, SUPT4H1, TAB2, TACC1, TAF4, TAF6L, TAX1BP1, TBK1, TBL1X, TBPL1, TBPL2, TBX1, TBX21, TBX4, TCF20, TCF25, TCF3, TCF4, TCF7L1, TCF7L2, TCFL5, TEAD1, TEAD2, TEAD3, TEAD4, TEF, TFAP2A, TFAP4, TFCP2L1, TFDP1, TFEB, TGFB1, TGFBR3, TGIF1, TGIF2, TGIF2LX, THAP11, THBS1, THRB, TICAM1, TLE1, TLR9, TMEM229A, TNFAIP3, TONSL, TRAF2, TRAF3, TRAF5, TRERF1, TRIB1, TRIB2, TRIM13, TRIM25, TRIM27, TRIM32, TRIM37, TRIM38, TRIM52, TRIM62, TRIM8, TRPS1, TSC22D1, TSC22D2, TSC22D4, TSHZ1, TSHZ3, TXN, UBC, UBE2I, UBE2V1, UBP1, UBR5, UBTF, UNCX, URI1, USF1, USF2, USP7, VAV1, VAX1, VDR, VEGFA, VEZF1, VSX1, VSX2, WFS1, WNT3A, WNT5A, WWP2, XBP1, XPO1, YAP1, YEATS4, YWHAZ, YY1, ZBTB16, ZBTB17, ZBTB20, ZBTB25, ZBTB35, ZBTB38, ZC3H12A, ZC3H8, ZEB1, ZFAT, ZFHX3, ZFHX4, ZFP36L1, ZFP36L2, ZFP90, ZFPM1, ZHX1, ZHX2, ZHX3, ZKSCAN4, ZKSCAN5, ZMYM2, ZMYND8, ZNF135, ZNF19, ZNF2, ZNF205, ZNF215, ZNF217, ZNF23, ZNF250, ZNF263, ZNF274, ZNF280B, ZNF283, ZNF292, ZNF302, ZNF33B, ZNF367, ZNF384, ZNF41, ZNF423, ZNF436, ZNF438, ZNF446, ZNF467, ZNF496, ZNF518B, ZNF521, ZNF615, ZNF623, ZNF628, ZNF665, ZNF668, ZNF696, ZNF7, ZNF750, ZNF92, ZSCAN2, ZSCAN22, ZXDC
